Paper: PMC11487119
Gene lists read by software from the paper's tables and supplementary files (Rummagene). Names were converted to human gene symbols, whatever the organism studied; row order is not kept.

Column: fbinf-04-1463001.nxml-TABLE_5-Gene_symbol
Genes (6): APOD B2M C3 CFH CLU HP

Column: fbinf-04-1463001.nxml-TABLE_6-Gene_symbol; Table3.XLSX-Supplementary_Table_2-Unnamed_0
Genes (5): APOD B2M C3 CFH CLU
